Paper: PMC6827179
Source: Rummagene, which extracts columns of genes from supplementary tables. Genes are given as human symbols even where the study used another organism, and not in the table's order.

Column: 12906_2019_Article_2720.nxml--Primers
Caption: extracted from the cells using a RNeasy Mini Kit (Qiagen, Valencia, CA, USA) and **1**  The primer sequences used in this studyiNOSCOX-2IL-1βIL-6TNF-αTRAPNFATc1c-FosMMP-9CTKCA2OSCARATP6v0d2GAPDH
Genes (8): CA2, GAPDH, IL6, MATK, MMP9, OSCAR, PTGS2, TRAP
